Paper: PMC7780842
Source: Rummagene, which extracts columns of genes from supplementary tables. Genes are given as human symbols even where the study used another organism, and not in the table's order.

Column: vdaa146.nxml--Variable_Gene
Caption: Univariate analysis revealed that 2 gene mutations were significantly associated with survival (**Table 3**)  Univariate Analysis of the Study Patients (N = 80): Molecular VariablesAPCBRAFCDKN2AEGFRFBXW7FGFR3IDH1KRASMUTYHNF1PIK3CAPTENPTPN11SUFUTP53
Genes (15): FBXW7, NF1, APC, KRAS, TP53, FGFR3, EGFR, PIK3CA, PTPN11, CDKN2A, PTEN, BRAF, MUTYH, IDH1, SUFU
